Gene lists read by software from the paper's tables and supplementary files (Rummagene). Names were converted to human gene symbols, whatever the organism studied; row order is not kept.

Genes (111): AHR, ALYREF, ATF4, ATF6, ATF6B, BMAL1, BRD7, CEBPA, CEBPB, CLOCK, CREB3L1, CREBBP, CREBZF, CTBP2, DDIT3, E2F1, EP300, EPAS1, ESR1, ESR2, ESRRA, ESRRG, FOS, FOXA2, FOXG1, FOXO1, FOXO3, GTF2I, HDAC1, HIF1A, HNF1A, HNF4A, HOXA10, HSF1, HTT, JUN, KAT5, KEAP1, KLF15, MAFF, MAFG, MBD2, MECP2, MED1, MED13, MLX, MLXIPL, MYC, MYCL, MYCN, NCOA6, NCOR1, NFE2L2, NFIA, NFKBIA, NFYA, NOTCH1, NR0B2, NR1H2, NR1H3, NR1H4, NR1I2, NR1I3, NR2C2, NR2F1, NR2F2, NR3C1, NR4A1, NR5A2, NRIP1, PCBD1, PDX1, PGR, PIAS4, PLAGL1, PML, PPARA, PPARD, PPARG, PPARGC1A, PPARGC1B, RARA, RORA, RORC, RXRA, RXRB, RXRG, SERTAD2, SIRT1, SMAD6, SMARCA4, SMARCB1, SP1, SREBF1, STAT4, STAT6, TAF6, TCF7L2, TFAP2A, TFAP2C, THOC1, THRA, THRAP3, THRB, TP53, USF1, XBP1, ZIC1, ZIC2, ZNF202, ZNF746
Column: FEB4-8-1524-s002.xlsx-A_Liver-Unnamed_1
Caption: as PXR [pregnane X receptor] and peroxisome proliferator‐activated receptor gamma (PPARG = PPARγ) (Table **S2**)  Table S2. (A) Liver: Upstream regulator analysis of differentially expressed proteins upon 2‐day fasting by Ingenuity Pathway Analysis (IPA). (B) Kidney: Upstream regulator analysis of differentially expressed proteins upon 2‐day fasting by Ingenuity Pathway Analysis (IPA). (C) Thymus: Upstream regulator analysis of differentially expressed proteins upon 2‐day fasting by Ingenuity Pathway Analysis (IPA). (D) Spleen: Upstream regulator analysis of differentially expressed proteins upon 2‐day fasting by Ingenuity Pathway Analysis (IPA)  Click here for additional data file

Genes (59): AHR, ATF3, ATF4, ATF6, BARX2, CARM1, CITED2, CREB3L1, E2F1, FOS, FOXA2, FOXG1, FOXO3, GLI1, HDAC1, HNF1A, HNF4A, HTT, KLF15, LHX1, MLXIPL, MYC, MYCN, NFE2L2, NFIA, NR0B2, NR1H3, NR1H4, NR1I2, NR1I3, NR2C2, NR2F1, NR2F2, NR5A2, NRIP1, PCBD1, PGR, PML, PPARA, PPARD, PPARG, PPARGC1A, RORA, RORC, RXRA, RXRG, SERTAD2, SMAD6, SMARCB1, SP1, STAT4, TFAM, THOC1, THRB, TP53, WT1, XBP1, ZNF202, ZNF746
Column: FEB4-8-1524-s002.xlsx-B_Kidney-Unnamed_1

Genes (60): ATOH1, BRD7, CEBPB, CTBP2, ELF3, ELF5, EPAS1, ESR1, ESRRA, ESRRG, ETS1, FOS, GTF2B, H2AX, HIF1A, HNF1A, HNF1B, HOXA10, HR, HSF1, HSF2, HTT, MXD1, MYBL2, MYC, MYCBP, MYCL, MYCN, NFIB, NFKBIA, NFYB, NOTCH3, NR1H4, NR3C1, NR4A1, PAX5, PDX1, PGR, PLAGL1, PLAGL2, PPARA, PPARGC1A, PRDM1, RB1, SATB1, SIN3B, SIX5, SMAD7, SNAI2, SP100, SPI1, SRF, SUPT16H, TAF5, TGFB1I1, TP53, TRIM24, TWIST1, ZEB1, ZEB2
Column: FEB4-8-1524-s002.xlsx-C_Thymus-Unnamed_1

Genes (71): AHR, BRCA1, BRD7, CBL, CNOT7, CTBP2, ELF3, ELF4, ELF5, EP300, ESR1, ESR2, ETS2, FOS, GATA1, GFI1, GPBP1, HIC1, HNF1B, HNF4A, HOXA9, HOXD10, IRF4, IRF5, IRF9, JUN, MRTFB, NFE2L2, NFIB, NFKBIA, NKX3-1, NOTCH3, NR0B2, NR1D1, NR1I3, NR2F1, NR2F2, NR4A1, NRIP1, PAX7, PDX1, PGR, PIAS1, PPARA, PPARD, PPARG, RARA, RARB, RARG, RB1, RXRG, SIX5, SMARCA4, SNAI1, SNAI2, SOX11, SP1, SQSTM1, SRF, STAT4, SUPT16H, TAF7L, TFAP2C, TGFB1I1, TP53, TRIM24, ZBTB7A, ZEB1, ZEB2, ZNF148, ZNF217
Column: FEB4-8-1524-s002.xlsx-D_Spleen-Unnamed_1

Paper: PMC6120221
